Paper: PMC11358026
Source: Rummagene, which extracts columns of genes from supplementary tables. Genes are given as human symbols even where the study used another organism, and not in the table's order.

Column: 44161_2022_83_MOESM7_ESM.xlsx-Table_SD1-Unnamed_2; 44161_2022_83_MOESM7_ESM.xlsx-Table_SD1-Unnamed_8
Genes (194): MND1, LSM5, RRM1, ECT2, ARL6IP1, DBF4, ARHGAP11A, KIF11, CDCA4, FHL2, TK1, RPL39L, MZT1, COL1A1, SELENOM, CEBPD, INHBA, DLGAP5, CEP55, CDC20, PBK, COL1A2, KIF20B, CARHSP1, PHF19, SMC3, SNRPD1, USP1, ARHGAP29, PTMA, STC2, DDX39A, RAD51AP1, GTSE1, CCNB2, TUBA1B, HNRNPH1, NUCKS1, MMP23B, CBX5, DUT, KPNA2, NASP, DEPDC1, CDK1, CENPK, ILF2, TIMP3, TIMP1, NPPB, TFPI2, KRT19, HMGB1, CKAP2, CPA4, SMC2, SNRPB, CCNA2, DAB2, TUBB, TOP2A, BUB3, HMGB3, DHFR, CSRP1, HMGB2, THBS1, HNRNPH3, TMPO, ASPM, MAD2L1, CDKN1A, CDKN2A, FTL, FN1, BIRC5, CDKN3, HJURP, IGFBP5, NUCLEOLIN, CENPW, RAD21, AURKA, HNRNPU, SACK1D, ZWINT, SFPQ, CCNB1, CENPF, GREM1, HNRNPA1, SRSF3, UBE2S, CENPM, SRSF7, FBXO5, CENPE, COL3A1, FOSL1, HELLS, CXCL1, CDCA3, ATAD2, LMO4, CALD1, ANLN, UBE2T, RRAS, PIMREG, NUF2, TUBB4B, HMOX1, NUPR1, PSIP1, TM4SF1, KIF23, PLK1, AURKB, CKS2, RPA3, HSP90AA1, MKI67, PCNA, SMC4, OSTC, NNMT, DNMT1, CDKN2D, GINS2, YWHAH, CKS1B, CENPA, TYMS, BDNF, GLRX, JPT1, HMGN2, ANKRD1, CLSPN, IGFBP3, TROAP, PTX3, IFITM3, HNRNPA2B1, HMMR, PRC1, SPARC, SAC3D1, DIAPH3, PCLAF, TRIM59, CENPN, PTGES3, MCM7, CDH2, PPIC, GLS, FGF2, SAT1, MYBL1, SHCBP1, ANP32E, NUSAP1, CDCA2, HNRNPAB, PTTG1, GADD45A, HNRNPR, RANBP1, TPM1, NBDY, RRM2, CACYBP, HERPUD1, CKAP2L, FST, UBE2C, DEK, MIS18BP1, NUDT1, CDCA8, KLF2, NCAPG, STMN1, CCN2, CENPU, ANP32B, FTH1, TUBA1C, XRCC6, DTYMK, COL5A1, FAM111A, TPX2

Column: 44161_2022_83_MOESM7_ESM.xlsx-Table_SD9-Table_SD9_-_Differentially_expressed_genes_in_Cluster_7_of_integrated_scRNA-seq_analysis_of_three_HUCMSC_and_two_HUVEC_samples_passage_6
Genes (1404): SOX17, MAN1A1, HOXC8, EMC4, BMP6, IER3IP1, NDUFS6, PEBP1, SHE, SPAAR, EGLN1, PLXNA2, NOP53, PSMB3, CALU, PLXNA4, CISD3, RASIP1, CST3, PTGER4, RPS28, RNF181, ACAA2, TFPI2, POLR2I, MANF, GLRX, AIG1, ARHGEF40, COX6B1, OSTC, ZNRD2, DKK1, FURIN, UQCR10, CDH5, DOCK5, EPSTI1, PDXK, ILF3, EIF2S2, COX7C, OLFML3, TMSB4X, MCM3, SEMA3F, EVL, NDUFB11, RPL38, LGALS3, KRCC1, CDH2, RALGPS2, ANXA2, BTF3L4, ADGRL4, ERLEC1, TPM2, CD63, RPL30, RPL32, TMEM255B, KCNMA1, FOXM1, MRPS24, SELENOM, TMEM35B, UBE2A, RELL1, MGAT4A, TNFRSF12A, NDUFB9, TNC, HSBP1L1, ROMO1, STAB1, NQO1, SULF1, FAAP20, SLC4A4, CREB3L1, SSR2, PLEKHA2, SH2B3, LACTB2, FBRSL1, ETFB, REEP5, SAR1A, PREX1, S100A6, TCF4, LRRC75A, KLHL13, COL5A2, TRAM1, ATP2B1, IGFBP7, PGM1, GDF6, GPX4, PRDX5, BET1, SNRPC, TMEM14C, HIGD2A, ZBED11, SERF2, ICA1, CCL2, STMP1, ACTN1, PKIA, PRRX1, PEG10, ATP6V1G1, ARHGEF15, MLF2, RRBP1, ABCC3, TPM1, ZNF655, MRPL43, UQCR11, MAP3K11, LAMTOR5, TNFRSF1B, TIMM8B, KRT80, EDF1, BOLA3, ITGAE, FTH1, NNMT, HLA-A, ALPK2, MCFD2, FABP5, HSP90B1, CARD8, TLN1, MOXD1, PTBP1, STX11, RBX1, SOD1, COPZ2, MAPRE2, SELENOW, TIMP2, FASN, MYL12A, MGMT, MRPL54, ZNF185, FAM114A1, POLR2K, ECSCR, TERF2IP, ATP5PO, OXTR, SDHAF3, COX14, NDUFA3, EDIL3, LITAF, TCEAL4, IGFBP5, BCL6B, CDC42SE1, EDN1, ANAPC11, PVR, PHF10, RPS13, ARHGDIB, PDCD5, DHRS3, PREX2, SPRYD7, DDR2, SYNC, MICU3, ELOB, RPS19, SCARB1, RPL7, AP1S1, NME1, OGFRL1, NRCAM, MMP24OS, THOC7, CHAF1A, DPP4, SCARF1, ENG, FGF1, RPL27, CDKN1A, ZCCHC24, RNASE1, AHNAK, TLR4, ITM2B, MICOS13, ODC1, SEC11A, ATP6V1D, SLC16A1, CHURC1, BDNF, RER1, PSENEN, CALCRL, ADAM12, C14orf119, CYBA, SPTAN1, NELFB, RHOC, WDFY2, PRKDC, EID1, EMP3, FERMT2, RPL37, MRPL51, RNF144B, MMRN1, SOX18, SLC43A3, EMILIN1, HYAL2, VPS4B, MRC2, ATRAID, CPNE2, NRG1, TTLL5, ARL6IP4, FMN2, RPL26L1, CD81, MPG, SMIM14, CCND1, HNRNPUL1, FGF5, RAB32, DAB2, NAMPT, ATP5F1D, F3, GFPT2, DCTN6, AP2S1, MGST1, LMO4, BANF1, MYO1D, PHLDA3, AKT1, CXXC5, ID3, COL3A1, CCN2, RPS27, ATG12, SAMD12, RPA3, ARF4, BAG2, METRNL, COPB2, COX7A2, COMMD8, TCF21, HSPE1, LIF, RPL13A, DSEL, SDC2, CHRM2, MOCS2, FGF2, THBS2, RABL6, NDUFA1, COX20, TBX2, SNRPE, APRT, NTF3, MRPL50, PTN, DIPK1B, DGUOK, MAML2, PRDX6, SVIP, ERH, PSMA2, HSPB6, FBLIM1, MAFF, DSC3, CLMP, MTA1, MYDGF, EPS8L2, CUTA, GAL, ATXN10, ANXA1, LRRC41, GREM1, PMM2, LIPG, TRAPPC4, NDUFB7, SFT2D1, LMO7, NRARP, CSTB, KLHDC3, PABPC1, COX7A1, NBDY, TMSB10, SEM1, OSGIN2, RPS15A, FN1, MSRB3, SLC44A1, IRAK1, KRABD1, PALLD, SCD5, ADM, CLUH, IFT25, SLC7A2, GAMT, RPL35A, FOSB, TMEM256, SPCS1, PAQR4, GPSM3, MYEOV, EHBP1L1, PDGFB, ARLN, GRINA, TSPAN15, NES, EIF1AY, IL11, GABARAPL2, ALDH3B1, CHCHD2, COL8A1, DDX24, CNN1, GYPC, PSMA7, TAX1BP1, ZCRB1, COMMD6, RGS5, AVPI1, MT-ND5, S100A4, MAN2B2, IFT57, SERPINE2, KRT10, RPL34, NRGN, RPS25, FAM43A, YAP1, TNS3, RPS8, COL6A1, INAFM1, STK25, CKAP4, DUSP23, NAA38, SPATS2L, ERG, FAM174A, CETN2, NME3, MEIS2, REXO2, SLC12A8, FTL, NDUFA11, SNRPB2, SYNPO2, S100A13, KRTCAP2, ATP5MF, MYBL1, CAMTA1, NDUFB3, TRMT112, SDC1, LMNB2, PTGR1, PAPSS2, UACA, SRGN, CAVIN3, ECE1, ANXA6, ATP5MC3, PFN1, HLA-B, UBA52, COL6A2, SEC61G, TMEM179B, KDELR3, GABBR2, GDF5, SRP14, GNG10, ITM2C, NREP, TXN, AOPEP, AKAP12, TAF10, ATP5ME, MT1E, CLEC14A, SWAP70, HDAC7, GPX8, GATA3, PCDH1, CTHRC1, EHD4, DNAJA3, ELOC, ARSI, KDELR2, CLEC11A, COL6A3, EIF3E, IGF2BP3, SPAG16, UQCC5, TCF25, MFGE8, BMPR2, C19orf53, POLD4, PSD3, CENPB, ADAMTS12, GPR4, ITGA3, TAGLN, IPO11, PTPRF, COL1A2, DBI, EIF4B, ARPC5, VCL, HNRNPH1, CRABP2, BEND6, PRDX4, UCHL3, DPH3, TBCA, NPTN, CHPF, PSMB1, SNU13, NOTCH1, CSRP2, SH3BGRL3, FOXC1, FOXO1, RPS21, SAPCD2, RHOD, FZD7, LRP1, HSBP1, RPP21, NDUFB1, THY1, CDA, P4HA2, PBDC1, PHLDA2, RAB2A, FRMD4B, GRAMD2B, RPL31, SH2D4A, RNASEK, BICC1, ATP5MK, GATA2, SRSF1, SOX7, CLIC1, FST, PTS, TSPO, GATAD2A, SGK1, MRPS21, CA12, MFAP2, CLDN5, ITPRID2, PSMD11, MRPL33, SWI5, CABLES1, EML4, GXYLT2, NDUFA12, TSPAN14, MYO19, PDGFRA, SIPA1, WNT5B, DSE, ADAM15, PSME2, ASAP1, HPCAL1, CIAO2B, GNAS, TGFBI, PRDX2, PXDC1, TMBIM4, RPL36AL, LAPTM4A, CDC42EP1, HOXC9, CD99, KRT7, MRPL41, DNPH1, CALM1, SMAD6, BASP1, CXCL3, MALL, KDR, RPS15, WDR83OS, GADD45A, SH3BP5, CPED1, LAMTOR2, PLAT, INSYN2B, RFLNA, RBIS, WASHC3, SULT1B1, NDUFC1, VCAN, LRRC17, PUS7L, VKORC1, ARL1, LTBP1, COX8A, VWF, CFL1, SCG5, GLRX2, MOK, TIMM17A, POLE4, SNX24, EXT1, PYCARD, MPZL2, NRP2, RPL36, UQCRQ, C1D, NEO1, GRB14, CEBPD, ESM1, BTF3, STAT1, LOXL3, ABL2, KCNE4, SCAND1, HAPLN1, CITED2, TMEM123, ARHGAP19, BHLHE41, RPS2, ARAP3, SELENOK, TPI1, PHPT1, MRPS23, HHEX, TMEM18, MSRB2, RPLP1, RPL24, POMP, HERC4, CDC42EP3, SNRPD2, SPOCK1, MZT2B, C1orf53, HAND2, MRPL52, TCF7L1, TJP2, E2F4, GSTP1, POPDC3, PSMB10, HACD1, FAM107B, NDUFS4, MRPL13, GDNF, DNAJC15, ACTB, NUCB2, NADK, BDKRB1, LIN7A, TPD52L1, SUB1, OBSL1, NEDD8, RABAC1, STEAP1B, ADAMTSL1, PRXL2A, PFDN5, SNRPF, ECM1, TRAPPC1, CXCL2, SLC16A3, FERMT3, NFIA, POP5, POU2F2, SLC39A6, ST6GAL1, PPDPF, CTNNB1, SNRPG, RPL28, MRPL27, PARVB, ATOX1, CALM2, BAG1, SEMA5A, FAM3C, COL11A1, RUNX1T1, ABCA3, PIP4P2, PSMD1, PABPC4, RHOJ, PITX2, TSPAN8, MME, COXFA4, IL15RA, SOX11, CNN2, PAM16, PPP1CC, DCTN3, BGN, MED31, IL33R, BLVRB, MIF, CEBPZOS, TNIK, SRP19, RGS4, BCAS4, HAS2, TFRC, NDUFA6, CXCL12, GABARAP, MRPL20, SEMA6B, WNT5A, PFDN2, GPC1, MAP3K3, KCTD12, PKN3, TWIST2, ACVRL1, CPA4, SMURF2, CNIH4, B2M, SLC35F2, MXRA8, RPL39, HINT2, COX4I1, RPS27A, ATP2B4, MNAT1, ATP5PF, ENY2, COPS9, MRGPRF, SLC25A19, ATP5MC1, TFPI, FBN2, SLC8A1, AGPS, TCP1, EI24, NT5E, PLIN3, TMA7, EXOSC4, COX7A2L, EIF1B, PRKG1, RANBP1, JUNB, PPM1F, SDHC, MMRN2, DPM3, COMMD4, DDT, FUOM, FKBP3, SPHK1, FLI1, PKM, TXNRD2, DMAC1, SPON2, GIT1, TSPAN4, PTGER2, NDUFAF3, LPXN, EFEMP1, FAM241A, SAP18, SSTR1, NDUFV2, ARHGAP24, HECW2, F2R, PPP3CA, IGFBP4, TMEM109, COL1A1, ADARB1, KRT8, ATF4, CDH11, COA3, ACTA2, BMP2, SNTA1, MRPS18C, TBX3, BNIP3L, PKN1, VEGFA, COL12A1, SLC5A3, TRHDE, MAZ, UQCRH, EIF2AK4, VOPP1, RTN4, CHCHD5, RPS12, LAYN, CRIP1, ARFGEF3, PDGFRB, RPS14, RHOB, ETFA, MRPS28, IRS1, SF3B6, PKD2, ATG4A, MEA1, NDUFC2, CDH6, C1orf122, PSMA4, SLFN11, MXRA7, ATP5MJ, S100A10, NR2F2, GPX7, MT-ND4, TMEM258, P4HA1, RWDD1, LIMA1, RPP25, SMIM10, PFN2, ZFHX4, RNASET2, TMEM14B, HMGA1, FOXD1, PDE4DIP, SEC61B, TIMM10, MRPL14, NR2F1, S100A11, MAP4K2, LIMCH1, INHBA, SEMA3C, TTC3, IFITM2, OST4, CALD1, COX6A1, C12orf57, NDUFB5, ABI3, CAST, TMEM208, KIFC3, ASAH1, MICOS10, LDOC1, RNF7, LUM, COPRS, YPEL5, ACBD3, MYL6, RGMB, GLCE, ARL3, JCAD, EEF1G, ATP13A3, TENM3, TMEM250, NOL4L, LACTB, DAD1, TWIST1, HPF1, NME2, NID2, CTSB, NBEAL2, TCF3, MTUS1, FARP1, NDUFA8, TMCO1, TPBG, MYLK, HSPG2, PRKCH, EMC7, IKBIP, LAPTM5, PPP1R3C, PCYOX1, LY6E, TMEM158, P3H2, FHL2, GOPC, DCAF7, LGALS3BP, UCHL1, NDUFB8, NDUFB2, HHIP, EFEMP2, RFLNB, IFI27L2, NFIB, MYO1B, SUMO1, PAPPA, DSTN, PLAUR, CRIP2, DRAP1, MT-CYB, PLP2, LSM5, SEC11C, APLN, LSM7, THUMPD3, CYB5A, DCHS1, SDC4, SCN9A, ATP5F1C, RNF121, KAZN, EPB41L3, VEPH1, TSLIG3A, DHCR24, NECTIN3, TIE1, MYO5A, ATP10D, PLIN2, RNF126, JAK1, MBD2, PRR16, COX6C, SHANK3, ATP5MG, DBNDD1, OSMR, MYRIP, LPAR1, DSG2, DTWD1, COMMD1, CTNNAL1, ISCA2, METRN, FIBIN, FKBP1A, SERPINB7, SELENOH, CXCL5, DOCK4, NDUFS5, TXNDC5, MT1X, YES1, MGST3, BRK1, PROCR, RTL8C, TRAPPC2L, ADGRG1, CPNE3, COPE, TMEM200A, CISD2, CFL2, SPEG, PGRMC1, ST6GALNAC5, KRTAP2-3, L3HYPDH, CCNY, MDFI, SELENOS, FABP4, PHF19, JAG2, EMP1, PLEKHA1, HSPB1, LAMA4, UBB, NOP10, COX17, CSF1, CSNK2A2, DCN, NDUFS8, EXOC6, MTLN, MAPK3, IGFBP2, JAG1, TUBA1A, MVB12A, PHLDA1, SNX6, ITGA5, FBLN1, NDUFAB1, PPIA, RPL3, RNF168, EPHB2, CIB1, CFAP97, NTMT1, RND3, TNFRSF11B, GLIPR1, SIPA1L1, ARID3A, PALS1, TMC6, HES1, LOXL1, RTRAF, VASN, MAP9, GSTM3, ITGB1, POLR2L, GAS6, HIP1R, MRAS, TEAD3, PPP1CB, NDUFA13, HIF1A, C1orf56, MT2A, MALSU1, CHMP2A, A1BG, ROBO4, MRPS6, IFRD2, ATP6V0C, PCOLCE, SRPX2, COX7B, TOMM7, ADAM19, TNPO1, ANGPT2, RPLP2, GRAP, USP18, GNG5, MYCT1, RPL37A, ZNF880, SNRK, TSPAN12, PSMD8, FOS, LYL1, WSCD1, KHSRP, CRIPT, YBX3, GALNT5, NICOL1, PSME1, FZD2, MAN2A2, PIR, PMM1, SLX9, ARRB2, HOXC10, ATP5F1E, BMPER, GTF2A2, UBL3, SLC29A1, RPS26, FAT1, FRMD6, WWTR1, NTM, MANSC1, CMC1, UQCC2, HIGD1A, FDPS, HOXC6, CYBRD1, TEAD1, RPL36A, RNMT, EGLN2, MET, PDLIM2, DKK3, SOX4, PXDN, HOPX, PRDX1, SORBS2, TOMM6, PLXND1, PPIB, GADD45GIP1, UBL5, ATP5IF1, RPS18, FAS, NOP56, PGF, ANTXR1, SYTL2, GNA11, TINAGL1, EFNB2, EPS8, DUSP1, EPHB4, DYNLT3, UQCRB, GLS, PPIC, PPP1R12A, CARHSP1, CCDC80, VPS29, LRRC8A, MRPL36, CDCA4, ASPH, ELL2, PRKAR2B, CCBE1, FGD5, CSNK2B, RGS10, TMEM167A, PSMB6, MT1G, NCKAP5, SH3BGRL, COMMD3, SH2D3C, ADIRF, SMIM7, SSR4, SYNPO, SORT1, NOTCH2, MFNG, ATP5PD, SEPTIN9, ISG15, ASRGL1, STC2, RCC2, GIMAP4, COX5B, UGP2, CLCN4, PTPRE, CLIC3, C11orf58, TUBB3, NDUFAF8, GOLIM4, ANXA5, HS3ST3A1, TIMP3, NUPR1, FEN1, CHMP5, TRAF7, UHRF2, BLOC1S1, SNAI2, LGALS1, RCN2, CSPG4, RAN, RHEB, ADAMTS2, ADAMTS9, SLIRP, MCM2, DYNLRB1, SKP1, EEF2, DYNLL1, PTPRB, NDUFA7, GNG11, UBE2L3, LMOD1, GRB10, FHOD3, MYL9, VGLL3, DNAJC25, TBX18, AK6, KGD4, NLGN1, ACTG2, TMSB15A, SEMA7A, EGFL7, BBLN, COL4A2, TMEM14A, RPL41, SDCBP, UXT, ZBTB38, SEC62, C5orf15, TIPE3, KDELR1, COX5A, MTFP1, NFE2L2, DYNLT1, MPC2, CRYAB, PDZD11, NENF, SNCA, SRA1, GSTO1, DPY19L1, ARL6IP5, ATAD3A, TUSC3, PET100, MRPS33, MAP1A, FIS1, SH3PXD2A, RPS17, SLFN5, XYLT1, FAP, HDDC2, GTF2H5, CD9, TFDP1, S100A16, PARK7, MT1A, RPGRIP1L, TMED4, MYADM, TACC1, RAB34, PALMD, PXK, VSIR, FZD4, STMN1, SSBP1, DST, SEPTIN11, CDKN2A, ORMDL2, MYBL2, ARPC3, ADI1, ICAM2, LOX, RBM38, VAMP8, IGFBP6, ARID5B, ITGA4, GALNT1, MMP23B, BMX, PNP, NDUFB4, C12orf75, UGCG, IAH1, PIN4, PDS5A, ATP6V0B, EGFR, PMP22, PMEPA1, SSB, NDUFA2, PPCS, DPY30, FSTL3, PRSS12, PIK3C2A, PDLIM7, SMIM3, SMIM1, AIMP1, APCDD1L, PODXL, CHMP4A, DAZAP1, DOCK6, SLC43A2, RHOBTB3, CHRM3, RPL35, PSMA6, CBR1, CD93, SYNGR1, ESAM, MCAM, EVA1C, LAMB1, TMEM50A, BCAR1, AAMDC, PECAM1, HERPUD1, COL5A1, EIF6, ADAMTS1, IFITM3, NDUFV3, PNKD, CAP1, ANKRD50, FGF7, ATP6V1F, LARP6, RPS27L, CNPY2, EPAS1, RAPGEF5, CD248, COTL1, EGR1, GIMAP6, CERK, TM2D1, TRAPPC5, DOCK9, CAVIN2, TLN2, FBN1, HINT1, LPCAT1, APIP, FAM229B, NSA2, NUDT14, PITX1, SUMO2, MECOM, NDUFB10, ALKBH7, SNRPD1, SMAP2, NDUFB6, SNAP23, FAU, BEX3, SMIM26, S1PR1, SDF2, DHRS7, ZNHIT1, SSR3, NBEAL1, TXNDC17, CD44, TIMP1, B4GALT1, STRN4, ENAH, MRPL32, LMAN1

Column: 44161_2022_83_MOESM7_ESM.xlsx-Table_SD10-Table_SD10_-_Differentially_enriched_proteins_HUCMSC_vs_HUVEC_Cells_-_passage_3; 44161_2022_83_MOESM10_ESM.xlsx-Fig3C_DiffEnrichment_in_Cells-name
Genes (847): ATF6, KRT1, TRIP6, ARHGAP1, CNN3, CMPK1, ZNF521, TM6SF1, AK5, TSPAN15, HHIP, PDCL, AMN1, LGALS1, MAP4, MTM1, KRT19, MRPL39, ZFPL1, TSPAN8, UNC13D, ANKRD13A, GLO1, FHL1, APOD, RRBP1, EDC3, LOX, PDLIM1, EGFR, PLIN3, MRPS15, ZFYVE19, SLC35B1, PLEKHA2, SPARC, CLNS1A, CDH11, KRT2, NOTCH2, VASP, ITGA11, CASP10, FASTKD2, ELK3, PRPF38A, HNMT, CAND2, LZIC, ADD3, TACC1, OPLAH, TMSB4X, MINDY3, ALDH1A3, ERCC2, FERMT2, CAVIN3, ATP2B4, PPM1A, EHD4, PLAUR, SESTD1, TAGLN2, GATA6, WIPF1, UTP20, SPECC1, KRT6A, PHGDH, TRIM47, GIMAP8, TNFAIP8, TLN2, GALNT1, MT-ND5, SOCS6, IAH1, COL5A1, CD9, PPWD1, LAMTOR3, CYBRD1, CRMP1, PECAM1, CSNK1E, MTMR10, KLHL13, TINAGL1, PPP2R1B, TPST1, PPCS, UBA5, ACTR6, ARHGEF6, MAP1B, CTSA, TRAM2, CTHRC1, RAP1B, BOLA2B, ACE, ANXA8, ELMO1, CAVIN2, CEBPZ, ENO2, PGM1, PEA15, SCARF2, APPL2, FAM111A, ARRB2, DR1, UCHL1, MFF, SMC4, SEC24D, PDXK, PIP4P1, RGS10, VAMP8, C1QTNF5, BRI3BP, NDUFB6, EPS8, CWC22, CSRP1, ITPR2, OCLN, RAB9A, BAG3, LEPROTL1, CDC42SE2, RFC3, TGFB1, INTS8, LSM1, HDLBP, FLNC, THSD4, KRT18, ATL2, DHFR, TF, MRPS14, GSS, MRC2, SS18, COL1A2, DVL3, SNX2, ENG, CCN2, PHC2, ZNRD2, TSLIG1, SELENOO, CHTF18, NSFL1C, TGFBR2, PSMD9, MBNL1, ITGA4, NELFE, RASA3, HYPK, NUDT4, PARK7, MRPL23, TNFSF4, MSRB3, TRAPPC1, CSNK2A2, PTGR1, P4HA1, AQR, RAB35, MRPS27, NTHL1, VEPH1, MCAM, ACY1, FAR2, ARFGAP1, PLXND1, COL1A1, GALM, NHERF1, AGPAT5, ARHGDIB, GLE1, SMARCA5, ITPR1, MYO5A, COPS8, FMNL3, GRK2, BLMH, F2R, CMBL, HSPA12A, SYNPO, LRP1, RASIP1, GMFB, NES, COL6A2, DAP, BCAP29, CCNC, USP48, TM7SF2, DHCR7, PTTG1IP, ATOX1, VWF, UBE2V2, MRPS35, SORBS3, AZI2, UGDH, THTPA, LIN7C, CRNKL1, DBR1, SERPINH1, SNX12, PFN1, EHD3, MB21D2, CS, GBA2, MYO6, ASNS, ALG6, COL5A2, SARM1, TBC1D9, EML1, SH3BP1, SMAP2, NAB2, PRXL2A, SH3TC1, CNOT12, S1PR1, TUBA1C, MALT1, ARMCX3, THG1L, CUX1, MAPRE2, CTH, ITGA5, CCN1, ELAPOR2, PPP1R18, CZIB, SULT1B1, CASP1, PCYT1A, PEX11B, B4GAT1, KLHL7, AKR7A2, RHOB, TMTC3, ATP2B1, MYO1D, CDK17, ORC3, EPB41L2, IGF2BP3, ITPA, EML2, ARSA, COL4A2, MYCT1, SH3BGRL3, PAK1, SYTL4, EML4, APOO, TIE1, ZDHHC13, EXOC6, MYL6, TPD52L2, AP3S1, MGAT5, WDFY3, ZC3H14, PDGFRB, NDRG4, RNF113A, SCARB1, MTPAP, NDRG1, PALLD, PTGIS, GOPC, RNH1, MTFP1, TRIOBP, CAV1, ARL3, P4HA2, CBR1, MPRIP, PDLIM7, TRNAU1AP, SPG7, CRKL, KBTBD2, YWHAB, NUDT11, DGLUCY, APTX, TMEM47, MECOM, CEND1, PRDX5, SOD2, NR3C1, PSMB8, TMEM41B, TGFBI, RELB, LRRC8C, CMSS1, NOVA2, COL6A1, ASS1, GCAT, KANK2, SLC25A6, SLC4A7, MYADM, PICK1, S100A11, YIPF5, APP, SWAP70, DHCR24, FAH, NRP1, SEC22B, GARS1, PGM3, PAFAH1B3, DLG1, P2RX4, TENT2, TIPE1, LBR, PNP, RRM1, NEK7, NR2F2, PLCD1, LRRK1, ATP2B3, PCK2, ARFIP1, SIPA1L1, SCRN3, CCDC25, SEPHS1, DPP4, RIGI, CYRIA, VPS25, BTF3, FAM114A1, BMP2K, MRPL57, CLPTM1, TOM1, PLSCR4, ABITRAM, SNAP29, TPT1, STS, ZYX, MRPL53, JPT2, KRT8, MATN3, CYTH1, CD46, JAK1, DPYSL3, MMRN1, SAMD4A, DARS2, SGTA, DOCK5, COL4A1, LHPP, RALA, COX18, RGPD3, SMARCD3, ERAL1, THBS1, PODXL, MYOZ2, CD44, HDGF, FIP1L1, UGP2, TJP2, ADD1, DBNL, CNNM3, ADO, TTYH3, CNN2, ITGA6, GBP1, HTATIP2, TXNDC5, ADGRG6, MGP, ZPR1, RCBTB1, PALMD, BAG2, TELO2, MELTF, TWF2, CORO1C, CHSY3, DYSF, AK2, ALDH1L2, KCTD12, ADCY9, CANX, RALB, AHNAK, NSUN6, TBC1D15, FASN, MRPL22, PREPL, BCS1L, RAD23B, ITPR3, SEPTIN9, PKM, HINT1, PNPT1, CYP51A1, TSPAN6, KHSRP, DSTN, TNFAIP2, PGS1, TADA3, STAB1, SNX3, SLC1A5, PIGU, NT5C2, KIAA1217, PPL, MDN1, TM4SF1, COL3A1, PBX1, TNFRSF10C, FDPS, NSDHL, FGD4, NUP35, EIF4H, GSDME, TBC1D17, TPM1, PPME1, DPYSL2, DAPK1, NOL4L, LZTFL1, NOTCH1, CRIM1, COL16A1, P3H2, PSAT1, EMILIN1, EPB41L5, SNCA, DCD, RBP1, LIMA1, MEST, PTRH2, RPS12, SYDE1, CDK2, DENND3, NUP42, CLIP2, CYB5R2, UBIAD1, PDLIM2, ACADVL, MEIS1, TAGLN, TRAF7, PRORP, ACYP1, CDV3, ADARB1, BTF3L4, NDUFAF1, NNMT, SH3BP4, KRT4, SCD5, KLHDC4, GDPD5, CORO7, TWF1, VHL, PDLIM3, CDR2L, TLN1, PTK7, PIK3C2A, CHAF1B, DSE, PRKCH, TGFB2, PDCD5, DHX30, STAT2, RIN1, SHC1, RNF25, RIC8B, FERMT1, PRNP, CSRP2, FKBP10, TSPAN14, SLC3A2, SEC24C, PDLIM4, IFT27, CERCAM, COTL1, NPEPL1, MAN2B2, MRPL47, SUN1, LPCAT2, CEP104, BLOC1S3, HEBP2, ADI1, ATXN2, GLRX, HAS1, GDAP1, MTFMT, ESAM, FARS2, PTPRS, HSPA4, BCR, PLXNA2, EHBP1, ARPC2, ARPC3, CD109, SEC16A, STOM, RDH10, MAOA, AGRN, PPP1R12A, ABI1, HSD17B12, SNRK, RAB27B, DOCK9, ACSL4, AMPD2, PRIM2, FAM177A1, STX3, LIMK2, THEM6, BST2, UACA, MTMR12, CDK14, ACTR3, PTPRE, IFT20, TEAD1, RIDA, ITGA1, ZDHHC20, GOLGA5, SAAL1, ZNF618, ACTR2, POLR1B, AAK1, DNAJC1, RPA1, ALG8, TIMM21, CTPS1, EPB41L3, PACS1, LRRC8A, HSPG2, FBXW8, NIT2, CAPNS1, SNX1, CIRBP, ECE1, MECP2, YIPF4, SAMD1, ERMP1, SGTB, DAAM1, HMGN2, ARHGEF10, QRSL1, PIR, MAGT1, TRIM59, RPS6KA5, SPTLC1, EFNB1, UBE2V1, QNG1, FARP1, HIP1R, OCIAD2, XAB2, LRRC17, PLXNB2, ANKS1A, DENND5A, FBXL8, IGBP1, ARAP3, SNAP23, UQCRB, UTP4, ABLIM1, COL12A1, RAB33B, PLOD2, RAB3D, TUSC3, DCTN2, ATP8B1, CENPV, LASP1, TFPI2, ADAM15, PDE4DIP, CCNH, ARHGEF18, RFTN2, PSPH, ST6GAL1, TXN, CHAC2, SLC7A5, EIF4B, WDHD1, ARHGAP29, ARFGAP2, MME, MTARC2, UFM1, TOMM20, PRKAR2B, ARHGAP21, SQOR, FHL3, ATF6B, ISG15, SLIRP, ARFIP2, TGFB1I1, ASAH1, TPBG, RFLNA, PTK2B, TAX1BP3, CTTN, FUBP3, PIAS4, TNC, JAM3, SPTLC2, SFXN3, SLC25A29, PTPRB, PC, SMURF2, PRDX6, ALAD, ARHGEF28, CEP170, GRPEL1, OGDH, HEATR5B, RAB3A, FKBP7, PTPMT1, SLC29A1, BID, CBS, CEP135, PYCR2, SRPX2, LMCD1, CAV2, SLC25A21, ARFGAP3, ILK, FGF2, GSN, TMEM263, ARPC5, FAT4, LMO7, BANP, ESD, TNS3, ARPC1B, SYNE2, NCOA7, YES1, UBE2N, EBP, FAM107B, APLP2, ARVCF, CALD1, DOK1, CD55, NUBP2, KRT17, UQCC5, NFIB, ELOA, RAI14, SCFD1, MAVS, PXK, PTBP2, F11R, GAMT, GLCE, SHB, NDUFAF6, ABHD14B, REEP4, DHRS3, GSTP1, TXNDC17, RCN3, IER3IP1, COMMD9, MID1, TYMP, SMURF1, TNS1, EEF1B2, NUFIP2, PCYT2, ERG, HSD17B7, ANXA6, ROBO1, NOMO1, CIP2A, STX5, VAT1L, LAMA4, COPZ2, SVIL, IRS2, SH3BGRL, CCDC80, MAPRE3, RAB43, MRPL44, LTBP2, GPD1L, SRA1, GALNT7, CSTB, RBMS2, MSRB2, CNOT6L, GFPT2, TMEM109, MICAL1, SLC12A7, GIMAP1, BMS1, C2CD2, FHOD1, SOD1, PPP1R2, NUTF2, EFEMP1, SULT1E1, MTG1, UPP1, STOML3, EOGT, TES, UBE2S, YARS1, MXRA8, ME3, SLC67A1, NDN, PDCD11, MVK, CTSL, MRPL45, HMGB3, EMD, GFPT1, TMEM39A, EGFL7, ALDH1L1, YPEL5, RFC2, LPP

Column: 44161_2022_83_MOESM10_ESM.xlsx-Fig3B-Log2FC_of_selected_genes_by_cell_cluster
Genes (16): AKT3, BDNF, DKK1, PTX3, PTGES3, TIMP1, LRP1, TIMP3, PTGES2, GSK3A, PDGFB, IFITM3, IGFBP5, TGFBR2, IGFBP3, SOD2
